Paper: PMC9234453
Source: Rummagene, which extracts columns of genes from supplementary tables. Genes are given as human symbols even where the study used another organism, and not in the table's order.

Column: fcell-10-917599.nxml--Splicing
Caption: roles in almost every step of gene expression (reviewed in (Bourgeois et al., 2016). **Table 1**  List of DEAD-box helicases involved in different steps of gene expression. The proteins with a well-characterised role in HIV-1 replication are shaded in green and those that have been implicated in playing a role in viral replication are shaded in yellowDDX2ADDX2BDDX3DDX4DDX6DDX19DDX25DDX43—
Genes (10): DDX1 DDX17 DDX23 DDX39B DDX3X DDX41 DDX42 DDX46 DDX5 EIF4A3

Column: fcell-10-917599.nxml--Nucleo-Cytoplasmic_Export
Genes (12): DDX1 DDX19B DDX21 DDX25 DDX39A DDX39B DDX3X DDX49 DDX5 DDX56 DDX6 EIF4A3

Column: fcell-10-917599.nxml--Translation_Inhibition_and_RNA_Decay
Genes (6): DDX1 DDX20 DDX4 DDX5 DDX6 EIF4A3

Column: fcell-10-917599.nxml--Cytoplasmic_Trafficking_and_Storage
Genes (10): DDX1 DDX19B DDX20 DDX25 DDX39B DDX3X DDX4 DDX41 DDX5 DDX6

Column: fcell-10-917599.nxml--Translation_Promotion
Genes (8): DDX19B DDX25 DDX3X DDX4 DDX43 DDX6 EIF4A1 EIF4A2
